Paper: PMC12495326
Source: Rummagene, which extracts columns of genes from supplementary tables. Genes are given as human symbols even where the study used another organism, and not in the table's order.

Column: mmc7.xlsx-Protein_abundances-Unnamed_0; mmc7.xlsx-Peptide_abundances-Unnamed_0
Genes (68): ABCB6 ADD2 AKR1B1 AKR1B10 AKR1C2 ALDH3A1 ALDH3A2 BACH1 BAG2 BLVRB CABYR CBR3 CCND1 CD274 CDKN2A CES1 CUL3 CYP4F11 DHFR DNAJB4 EGFR EPHX1 FECH G6PD GAPDH GCLC GCLM GPX4 GSR GSTA4 GSTM3 HMOX1 HTATIP2 IDH1 KEAP1 LDHA MAFG MAP1B MAP2 ME1 MGST1 MYC NAMPT NDUFAF3 NDUFAF4 NFE2L2 NQO1 NR2F6 PGD PIK3CA PIR PRDX1 PSAT1 PTGR1 SHMT2 SLC7A11 SOX2 SQSTM1 SRXN1 TALDO1 TKT TP73 TRIM16 TXN TXNRD1 UCHL1 UGDH ZNF746
